Paper: PMC6553875
Gene lists read by software from the paper's tables and supplementary files (Rummagene). Names were converted to human gene symbols, whatever the organism studied; row order is not kept.

Column: v1.xml-Table_3-Gene
Genes (11): CHCHD10, DCTN1, EWSR1, NEK1, OPTN, SQSTM1, TAF15, TBK1, TIA1, TREM2, VCP
